Source: Rummagene, which extracts columns of genes from supplementary tables. Genes are given as human symbols even where the study used another organism, and not in the table's order.

Genes (11): HTR2C, DRD4, MAOA, BDNF, HTR1A, DRD3, DRD5, ADRA2A, HTR2A, DRD2, COMT
Column: DialoguesClinNeurosci-10-401.nxml--Unnamed_1
Caption: Candidate genes and corresponding single nucleotide polymorphism (SNP) densities (pharmacodynamics/signaling). 5-HT, serotonin; NE, norepinephrine; DA, dopamineGene nameHTR1AHTR2AHTR2CHTT SLC6A4TPHMAOACOMTADRA2ANET1 SLC6A2DRD2DRD3DRD4DRD5DAT SLC6A3BDNF

Paper: PMC3181891
